Paper: PMC11053118
Source: Rummagene, which extracts columns of genes from supplementary tables. Genes are given as human symbols even where the study used another organism, and not in the table's order.

Column: 41598_2024_60446_MOESM4_ESM.docx-0-Gene
Genes (6): FAT3 GRM4 H3C12 PTPN22 TH ZBTB9
